Paper: PMC6090163
Source: Rummagene, which extracts columns of genes from supplementary tables. Genes are given as human symbols even where the study used another organism, and not in the table's order.

Column: fmicb-09-01792.nxml--ID
Caption: Table **1**  mRNAs found enriched in mdDCs infected with DENV-3 5532 in a previous work (Silveira et al., 2011) also detected in mdDC derived EVsAPOBEC3ABLZF1BTBD11CRLF2CSF1CXCL10CXCL11DDX58DDX60DDX60LEIF2AK2EPSTI1GPNMBGYPAHERC6IDO1IFI35IFI44LIFIT1IFIT3IFIT5IFITM1NT5C3PARP9PLSCR1RSAD2SEPP1SLC39A8SPARCXAF1SP110SAMD9ADAM19DSG2SLCO5A1PGAP1SIGLEC1BRIP1SGPP2
Genes (39): PLSCR1, HERC6, BLZF1, SAMD9, SPARC, RIGI, IFIT3, GYPA, SLC39A8, APOBEC3A, GPNMB, SLCO5A1, PARP9, CRLF2, IDO1, BRIP1, SGPP2, IFI44L, DDX60L, SP110, RSAD2, ABTB3, DDX60, SELENOP, IFIT1, PGAP1, CXCL11, DSG2, CSF1, NT5C3A, ADAM19, IFIT5, IFI35, CXCL10, IFITM1, XAF1, EIF2AK2, EPSTI1, SIGLEC1

Column: Table_3.XLSX-Plan1-Gene
Caption: The full list of RNAs used for this analysis is presented in Supplementary Table **S3**  Click here for additional data file
Genes (2012): TTC8, HBE1, UGT3A1, SSTR3, TPST2, MUC1, SPACA9, CDK2AP1, DNASE2, GFRAL, THPO, CHRM4, PROCA1, IGSF23, ZNF225, GCSAM, AIMP1, KLHL12, MANBAL, ARL4A, C22orf15, LCK, IRF5, PLEKHA4, HSD17B2, ERMN, SSMEM1, NRM, SEC61B, LILRB4, ARV1, VPS37D, MRPS35, GPR63, SSBP1, CYBA, THUMPD2, NKAIN1, GRHPR, ING2, ARID5A, CD48, RALGDS, DDX11, PSMC3, KLK3, IQCF1, STX5, NRBF2, DDN, AP2M1, HINT1, TSBP1, YPEL4, SERPINB7, IFI44, PNLIP, ADAM7, GARIN5A, ADAM33, RUSC2, GYS1, SIX2, KCNN1, ZNF410, IGDCC4, CHST6, DDB2, MRPS7, WFDC9, LEO1, CCDC24, ZSCAN20, CRACR2A, UGT3A2, KHK, EPHX2, MSGN1, CREG1, TYROBP, SULT2B1, SRI, NKD2, TNFRSF14, CGN, HLA-DRB1, CLEC4F, ORC3, UGDH, BRCC3, MICOS13, SMARCB1, INSYN2B, MMP25, GLOD4, DDAH1, TAFA5, GTF3C1, TMEM14A, ABAT, OR5P2, B3GNT9, ZNF707, ZNF384, BRI3, FFAR2, ATP5MC1, CRNKL1, EPHB3, C11orf91, SPCS1, GSS, S100A7, SKOR2, DUOXA1, RAB9B, PABPN1L, HHATL, CDKL3, FSTL1, TFAP2D, RAE1, SPATA32, APPL1, UTP18, PI3, RNF34, SPIDR, SLC27A6, CCP110, TMED8, SLC46A3, ADAP1, ARHGAP42, RITA1, PLA2G15, DMAC2L, NMNAT3, KCTD15, GCNT4, PFDN4, RAD54B, PYROXD2, C2orf66, CHKA, ALYREF, PRICKLE4, POLR2E, ADRM1, TRAM2, EFNB1, LGALS9, ACTR6, DEDD2, MAP2K6, NFIL3, NEK5, C12orf56, CSTF3, TXNDC16, IGFBP4, PRKAG1, NR0B1, DCAKD, TMEM65, OSM, FLYWCH2, CEMIP, SMIM7, AARS2, ARID3B, PDE1B, NFKBID, RGS13, OAZ2, PRSS8, GRPR, LAMTOR2, UNC119, TGM7, INSM1, TPRKB, ZNF517, PRSS38, OR6C2, SELL, TBC1D32, SLC25A4, AKR1E2, ACAA2, HLA-DQA2, AAMP, NT5C1A, CXCL2, OTULINL, DERL1, OSTM1, BCAS1, SNX16, SUB1, GPR39, MSANTD2, HMGN5, KLHL9, RSBN1L, HNRNPR, RTL8A, HEMGN, ZMYND12, PLCXD3, SPRY2, SNRNP35, MIP, ECE1, TRIM2, GTF2E1, HMX3, ELP2, ACTL8, PRICKLE3, DLL4, EFNA2, LRG1, DBH, TACC3, TMUB2, PLEKHO1, KCNT2, RPS15A, CCDC32, C22orf39, PHACTR3, OCIAD2, CYP7A1, SPDEF, PSMD11, CMSS1, TPP1, GMPR, FBXO22, NTMT2, SMCP, CCDC34, OR6K2, WNT5B, NPR1, CPOX, B3GAT2, VAMP5, ADIPOR1, RHAG, CBLL2, ETV3L, AADACL3, NDUFA9, IGFBP6, TBP, LARP1, OR10A6, GAS2L3, SPATA22, PPIAL4A, MEGF9, ALKBH7, DHRS7, UAP1, CLEC3A, GTF3A, MPP1, CLOCK, SRP54, PUS7L, ELOC, FAM216A, MRPL55, GEMIN5, BATF, SCARB1, KIAA1671, CWC25, DDX19B, MKRN1, FAM221B, KPNA2, AGAP4, KLF8, LRRC42, HAUS1, TMEM168, CCDC7, NDST4, PLPPR4, FDXACB1, DAPK3, SLC26A5, MX1, TSKS, ZSCAN30, SLC7A5, LILRA4, C9orf43, FCGR2B, GLP2R, FAM89B, ZNF185, SPRED3, OPLAH, ALPK2, XPNPEP2, RPL26, CTSK, ATP5PF, GTF2H4, C5orf58, CFAP100, SLX4IP, ADGRG5, BCL11B, SURF2, WDR20, HAGH, GPR4, MLST8, SF3B5, FAM135B, ZNF850, RHOT2, P3H1, SCYL2, BBC3, GRIK5, DNAJC7, PSMA6, ZNF391, ADAMDEC1, C6orf52, SYNE4, ADNP2, IFT74, RABGAP1, LRRC24, SALL1, PPHLN1, SLC30A1, SHISA8, STXBP3, KYAT3, CRABP1, PINX1, MTHFSD, IL9R, CCNC, AHSA1, PIGL, MRPS23, COMMD1, SPRTN, TRIM22, KRTAP6-3, CHST5, GJB7, TMEM38A, SLC66A1, POMK, OR2T1, PDE6B, H3C7, ZNF23, LGALS16, EIF2B1, ELMO2, GCDH, PRPSAP1, PRB1, SQOR, ALG14, SHISA5, LAT, SERPINB12, CA14, ODF1, CFAP410, LYZL4, CILP2, MBL2, FEZ1, SCGB2B2, HES4, CHIT1, TCN2, BRD3, CDC25B, TVP23A, HSD17B11, CSF3, MTA1, PACS1, OR8H1, OS9, PTPRN, TMEM69, PFKM, ABHD18, ZNF165, TBCCD1, CLDN5, VPS33A, PLD3, NIPAL1, SLC2A8, TMEM95, CCDC27, NR2F1, EIF5A2, HOXB7, RUFY1, SDHB, GLRX2, PEBP4, COPS6, L3MBTL3, TIE1, ABCB9, CYP11A1, GLS2, U2AF1L4, HBD, XCL2, MMUT, ATP5F1E, NADK2, CALR, UBLCP1, ANGPTL6, PSMB7, SPINK4, MACROH2A2, NDUFB7, OXGR1, TUBA3C, PLAG1, STARD6, SLC52A2, RNF208, CBLN4, TRAF5, RO60, H2AC21, GPSM3, TCEA2, SERTAD1, FAM217A, SIGLEC6, ZNF878, MYL6B, CFAP95, TMEM170A, CCNE2, ZNF699, PILRA, COA1, FUBP3, DNPH1, ARL4C, POLD3, SYTL1, GSTM4, OR1I1, PRDM11, MXD3, RAB3GAP1, PMVK, RBM14-RBM4, ZFP57, ACSM1, CCL11, DNMT3B, PAAF1, RFX4, HPS1, ALPL, TXNL4A, OLFML3, CAT, SMUG1, TMPRSS11F, NMRK1, OAT, OLFM2, PSMC4, RGS8, OR2A42, DLX5, CDKL1, TMEM68, JADE2, R3HCC1, SLC7A3, MRPL1, ISM2, MTMR1, SYT7, SPRYD7, SRSF9, RDH12, BCL2L14, CAVIN1, SPINDOC, MAGEC3, SPATA7, MOSPD3, TRIM5, RHOBTB1, YTHDF1, AJUBA, RECK, ZYG11A, RWDD1, SULT1A1, CTSZ, C1orf52, KCNJ2, PRKACA, PRR32, CYFIP2, IARS2, EGF, TBL1Y, VPS11, ZNF486, SNAI2, OR4F6, CALML4, CSNK1D, RETREG1, CDK7, CLTB, DYNC1I2, PBK, NOP14, OAS1, C17orf67, METTL22, ZNF273, ISM1, MEIG1, BRIX1, BLOC1S2, COPRS, ZNF641, KLHL36, MCPH1, MAPK7, IFNGR1, H3C11, CCL20, GSTT1, CCDC82, NRP2, ASPG, CACNG1, GBP3, SLC38A6, LGALS1, GTF3C6, NR2F6, NODAL, THADA, MYCL, TSR3, PNLIPRP1, P2RY1, IL4, PKP4, BRMS1L, C6orf58, XYLB, MEDAG, PEX16, OR56A5, HSPA1A, ATP8B3, CCL8, PDGFB, LZIC, CNFN, DHX34, CDK10, UQCC4, OXTR, FBF1, PRDM16, PLA2G4A, LPL, TRAF6, COX6A1, PIGK, ALDH4A1, CST5, SRSF5, AMPH, SLC12A1, SLC22A5, SEPTIN10, ICOSLG, HSPA14, MYADML2, GPR101, SUCLG1, GNA15, SLIT1, GDF5, MYBPC1, INHBA, IL26, DCTN3, SMOX, KCNMB3, MON1A, RHOC, EDNRA, RSKR, GTPBP3, FAM131B, GNA12, FBXL2, ADPGK, NDUFS5, PSMD6, WFDC13, CBX2, ABHD17C, STX8, LIPH, HTR1A, DRD5, TNP1, MCM7, EEF1B2, OR2G6, TEX44, ZNF620, GINM1, TGFB3, ZNF860, PTPMT1, KDELR1, CCNB2, NOXRED1, SPAG5, CES4A, COL26A1, VEPH1, CYP2J2, FHL5, RTP2, LOC441239, SLC35A4, KIN, PXDC1, FAM171A2, OVOL2, TULP3, MDK, TRIR, SELE, USP11, PCSK4, CCDC185, DNAJC30, RGS12, FEM1A, CCN1, SLAMF8, TRPT1, OAZ3, ZNF140, OR4K5, RNF19A, TCEAL7, UBTD2, KRTAP25-1, KRT9, LTA, ITGB7, RET, PPM1J, ZNHIT1, CTNNA2, GDPGP1, C1orf94, ABITRAM, SLC30A8, MED17, TIMM21, OR5T1, OR8U3, PPIF, MMP10, NLRP10, BORA, ZNF792, DRGX, CD37, GSDMD, CDK15, TIMM9, CEBPB, HECA, SFT2D1, MID1IP1, DTHD1, RPL36AL, C1orf53, CLNS1A, CDC42EP1, COX5A, WASHC3, KISS1R, SPINK6, PRR22, DPAGT1, C4orf51, ZFYVE1, HCCS, DKK1, CNOT10, OR5AR1, PYGM, VCF1, VTI1B, DSG4, MPV17, CXCL17, GARIN5B, ABCB6, GNPDA1, TMEM243, BLOC1S6, SEC23A, TMSB4X, SAMD10, TMIE, PSMD14, VWC2, MOB3C, HS3ST3B1, MYO3B, SPATA33, DHPS, UBE2C, PLN, OR52N2, CD2AP, MYL1, C8orf82, PTGR3, ZBTB48, KLHL1, CTHRC1, NADK, OR2T11, CHAD, CLCN4, NPAP1, ERFE, COX7C, ZMYND10, XKRX, AKAP4, TRAPPC1, SCPEP1, MED23, ADH4, HOXA7, C1QL2, CNKSR3, BEX3, IL20RB, CCDC97, PRELID3A, MEAK7, SLC25A31, CCL18, CLEC2B, TUBD1, RABGAP1L, PDSS2, AGXT2, PHLDB1, LRFN1, CDSN, WDR73, GPATCH3, NOA1, MYL7, CLP1, GDAP2, RP2, FOXI3, PROCR, HERC5, CLDN22, SLC35A3, CCNT1, EMC7, THEMIS2, PPIC, EFCAB11, MDH1, MAP6, NME9, C1orf174, RAF1, AMN1, TPSG1, CSTPP1, TMEM61, DLX4, MTFR1L, CZIB, ENGASE, LHX3, RRP1, CSRNP1, FBXO2, PNMA8A, RTP4, ACTL6A, WNT6, GPALPP1, PATE3, ICAM2, AMER2, OR51B6, RIPK4, VSIG4, CDH13, CLDN19, AZU1, CNIH4, PLPP1, THTPA, SPZ1, LY96, ABCB8, DUSP29, VWA3A, POLE3, PFDN5, KRT15, PYCR2, CABYR, OTOP1, ISLR, DRAP1, SLC31A1, SLAMF7, ARHGEF5, FETUB, ACSM4, KRTCAP2, ZNF157, PRKN, DUT, TTC12, CBX7, TPM1, JTB, TBX21, GFUS, CAPN12, TFAM, ACSBG1, TPX2, EXOSC9, GNAZ, MED28, ZFYVE21, DENR, RIN2, MSRB2, QSOX2, PHF1, MGME1, DKK3, IQCF3, TIMM8B, ZFP64, TUBG1, RGS1, DPM1, FURIN, NEURL2, ZNF706, TAFA4, CCDC137, PDC, TAF1A, ADGRA3, SAR1B, SCX, NSMCE4A, SNX29, FIGNL1, RMND5B, COX6B2, CATSPERB, QPRT, SIAH1, WDR17, PLPP4, VMAC, YIPF2, CHST9, AKR1B1, AMDHD1, MRC2, CDH9, KRT4, HOXA5, ANXA3, QPCT, TDRD9, ZBTB8B, ANKRD60, PPM1E, C1QTNF3, CD200R1L, SNAPIN, SYT5, HRCT1, FBLN1, NFKBIB, CPM, SUN5, LRP3, ERLIN2, MCF2L2, ZNF418, WSB2, AGER, C3AR1, PPBP, C20orf144, TBC1D9, CHRM2, PLAC8, PTPN18, MAP2K2, EXOSC7, MMACHC, MTERF3, HDGFL3, MRPS6, TNFRSF17, COX6C, VSTM5, STX17, CPA1, RAD21L1, APMAP, LYPD2, RHD, DDB1, PLD1, TXNRD2, TEKT5, HYCC1, YDJC, LPCAT3, PTK2, PSG6, DNAJB5, DSPP, DEPDC4, PDE4D, ITPK1, TLK2, KRTAP24-1, HS6ST2, ZNF558, ANGPTL5, PLA2G3, ARPC4, SERPINB5, SDS, HOXA2, NDUFA5, BOP1, TAF3, HMGB1, RGR, PHLDA2, HEATR3, ARFIP2, TAPT1, MSRB1, VPS26B, METTL25B, PMS2, COX7B, PPP4R2, HAO2, KCNE5, ARHGAP25, AZGP1, RNF112, DCUN1D2, SLC27A2, FGB, TNFSF9, CEP89, LPCAT4, CTRB2, COLEC12, TXNDC2, SF3B6, THEM6, SYP, KLF2, CRISP1, C5orf52, AGR3, NPBWR2, ST6GALNAC4, SMAD6, SARAF, FBXO28, ERGIC2, GPR141, RHEBL1, RPS6KB2, CHTOP, RBM47, LSM4, CYP39A1, ETFBKMT, TUBG2, MTNAP1, CAMKK1, ZNF580, RALGAPA1, CHI3L1, ZNF75D, TTYH1, SCML4, PSMD7, AMT, CNGA4, OR51B5, SLC30A10, LYRM4, BTNL2, FARS2, USP40, RSPO3, NOP10, HHEX, PGRMC1, RHO, PRKAB1, RUNDC1, IL32, WDR13, ANPEP, TIMP2, TMEM98, UBQLN3, VEZT, RALBP1, INSYN1, CLTCL1, MRPL3, KRTAP4-6, PTX4, IER3IP1, OPRD1, ITM2C, ADK, ZNF358, CD300LF, KXD1, MT2A, IHO1, OSMR, NPY5R, ADIPOR2, TFG, CLCN6, NDUFB10, DNAJC1, ELOVL1, PPP3CC, NR4A3, NXPE2, ANKRD18A, PLLP, ARL5A, ERMARD, NPFFR2, RBMX, ATP6V1E2, GET1, ZBTB39, SDAD1, PLPP7, TAGLN, NUDT5, H1-3, GHR, CYB5R1, MC5R, COPG2, CLCNKA, MANF, TRAPPC4, PDXP, AP1M2, CFAP47, REXO4, TGFBI, KRTAP4-12, USP13, CLEC4G, BTBD18, EIPR1, CAPZA3, DNAJC19, MRPL13, CARTPT, HOXC13, RXFP1, FGF4, CLCN3, CHCHD7, EMCN, WASHC4, IGF1, CTAGE1, IRF2, WDR38, ZBTB33, SLAMF1, UTS2B, DCTN6, DCBLD1, TAAR5, ZNF653, COMMD4, GPC3, BHLHE41, GCHFR, ELOA2, NPBWR1, PDCD11, SULT4A1, LRRC20, TCERG1L, SPO11, GDAP1, ADPRHL1, UBE2T, SAXO5, C5orf15, CYB5D2, SLC24A1, RABEP2, NUDT10, SMAP2, SNX1, RUVBL1, SPATA2, AKR7A2, TCEAL4, SLC43A1, CUEDC2, TEKTIP1, CHRNE, BAG3, RNF170, ARMC2, DEFB107B, BARHL2, PRPH, RNF150, NELFCD, FAM181A, DNAL4, CRLF1, SGTA, GPN3, ZNF784, YIPF4, TDRD3, GLYATL1, PDIA6, MASTL, ZNF7, ACCSL, KBTBD4, SLC15A4, TSGA10IP, KLK9, CADM4, MAPKAPK2, FCN1, CA5A, GPR174, NPY, PRG4, OXSM, FGF10, CCL13, GNG5, VWC2L, MLLT3, OR10H2, ADAD2, TERF2IP, PI4KB, NCBP1, CCND1, C10orf120, NUDT18, ACOT13, DOK5, ANKRD63, CDC42SE2, NXT1, NOD1, MIIP, IFI27, IGFALS, SLC38A12, IPPK, MICU1, ARHGAP10, CDK9, RBFOX2, PALD1, NAGK, KCTD4, OR10A7, DRC12, EEF1AKMT3, TINAGL1, NIFK, ARFGAP2, TOR4A, ZNF598, PLK4, PRR9, RPL10A, ABHD16B, SNAPC3, PAWR, MPI, IQCC, RNF186, OR10A2, DCXR, OR4A47, GADD45G, RESF1, SLC22A13, CCIN, GLMN, SCAP, MIOX, PSMB5, CLDN2, SDE2, PRSS37, SPATC1L, EVX2, LY6D, GDI1, SAMD14, CALHM4, BCLAF1, XKR4, COX15, FBXO7, ZNF84, ITIH4, ZSCAN9, JADE3, HNRNPA1, BCS1L, MAGI1, FAM53C, H4C3, CLPB, HS3ST3A1, CALML6, VMA12, BMX, PSMB4, CIRBP, FAM181B, H3C10, PRAMEF13, DHRS7C, RLBP1, WTIP, KLK5, ARG2, GP6, ITGAE, C6orf136, THBS4, HSPA1B, KLHDC4, KDM4E, NCR1, RNPEP, DET1, SPSB2, NDUFA6, NEU2, TREML4, NAA11, GAB1, CROT, MAGEA3, RXYLT1, KCNIP3, MRPS22, TMED10, C9orf40, TACR2, SNX9, HOXC8, MED9, ZMAT1, SRRM5, RRP9, CCDC107, ZNF32, CATSPERZ, TFF2, LDB3, TNPO3, RMC1, COPS7A, WBP2, AKAP6, TUBB, MBD3L1, XPO6, ADAT2, PNCK, EPHB1, SACK1B, KAT7, F12, KAT5, REL, SERPINH1, ARHGAP22, OR9I1, PHF10, MOSMO, COX19, PIP4P1, SH3GL2, B3GAT1, KCND1, BZW1, ACTL7B, MDFI, UPF3A, CYP2C18, TADA3, RPL27, DUSP21, GPM6A, EGR4, CYP19A1, HSD17B3, PIGY, DCST1, PALLD, TIFA, ASIC3, RGP1, GBGT1, LMX1A, C19orf53, YWHAQ, ZNF808, IL38, TRIM16, PRRG2, OR8J3, ATP11C, LRIG3, GRN, TEX10, TPH1, SMNDC1, LEMD1, SLC25A17, TCEAL2, HJV, PIWIL1, SUSD3, PDIA5, EDC4, DHX16, DOK3, GTF3C2, OR6F1, SMCO2, CBX3, LCMT2, CNPY2, ORMDL1, H2BC17, LINGO3, TMEM150B, MPND, FANCI, NGEF, NR2C2AP, TSEN34, ELMOD3, OR13A1, TRIM15, NDUFB5, FRAT2, MAP3K5, REG3G, SELENOF, FCF1, QRICH1, MRPL18, DDX31, NANOS2, PSME1, SMOC1, SMG5, PUS7, TEKT2, TSPYL4, CCNE1, N4BP2L1, MLKL, C3orf38, ZSCAN16, IFT20, CALHM2, NAA20, ALG6, RHOJ, FKBP6, OGA, SMS, POMP, MDH2, PMF1-BGLAP, NLRP9, SPACA1, ZNF281, ALDOB, WDR12, HIF3A, LCA5L, PRKCSH, MRPS33, HEBP2, EDDM3B, ZNF567, SPATA31G1, VBP1, ISG15, SIPA1, FAU, CDO1, RALYL, NIPA2, DYNC2LI1, CPNE7, AUP1, SS18L2, DNAAF6, IL2RA, SLC2A7, PLIN3, CTH, CXCL3, CDC45, SLMAP, HSPA1L, CLCNKB, ECEL1, PLK1, ZMPSTE24, MXRA8, CHRNB4, SCIMP, TGM4, TAAR6, OSGEPL1, NOPCHAP1, AFG3L2, CYP2E1, ATOX1, OR8H2, TNFSF4, THAP10, SLC39A13, OR5C1, GPT, DNAJC2, ISCU, USP26, CCDC39, PADI6, STMN4, GRTP1, PLAC9, CCNP, DPH1, H3C12, TAF12, TROAP, ZNF622, TNFRSF1A, URAD, PEBP1, CCT6B, CDH11, SLC35D3, PCDH19, C16orf78, DCTPP1, GBX2, DDX47, HAUS5, SHMT1, ARHGEF9, ZRANB3, RNF44, GNB2, TEDC2, NCAPG2, WASF2, VEGFA, EXOC3, CALR3, PRAMEF20, COQ6, GCM2, RER1, FGFBP1, C22orf31, ZBTB7B, PBX4, TMEM187, DUSP4, TMEM236, GPR3, TWF1, S1PR5, BIRC5, TRPC1, TATDN1, VAMP1, HDAC2, KLRC1, KRT81, HMGCL, TNFAIP6, TXLNA, EAPP, NAT9, C12orf71, ETFA, AURKA, EZH2, LMBRD1, C1QL4, PCBP3, CENPB, PAX4, CD177, NENF, AMN, GNAT2, FBXW12, BDH1, NAT8, RARS2, BMAL1, TUBA3D, RLN2, CPSF4, JKAMP, SLC43A3, MMP27, GUCA1A, ZACN, RNASE6, DMRTA1, ATP6V0A4, MYL12B, TMEM80, GFM1, REG3A, CD2, MSANTD1, OR1L8, YIF1A, SLAIN1, GMPPB, NAP1L4, ZNF394, NRK, ATP6V1G1, TDRP, CCDC141, PEX10, NAPA, CFI, TNNT3, EDF1, DARS2, CLRN1, POGLUT2, RPS4Y1, CCDC17, CCDC40, LRRN1, ZCCHC12, RELA, PARS2, ECT2L, WDR82, TIAM2, PRMT8, ATP5ME, HGH1, SPDYE1, GPA33, SH3PXD2B, RPL4, H2BC18, NXNL2, HEXA, CCKAR, CFAP97, BBLN, LMNA, TCP11L1, NUDT2, DGCR2, KRT27, HPD, LSM1, GARIN2, PLEK2, PPWD1, FOXA2, PAX1, CELA2A, PLPPR3, HELT, H4C5, LCOR, TRAIP, BAIAP2L1, HOXD9, MAGEA1, DHDH, ASB4, RPS13, TSNARE1, IFI16, BCL2L13, SIGLEC10, HMGN2, TOR1A, DAD1, CLIC3, RERGL, PAIP2, LIPC, OR51F1, PLCD4, HMMR, CIMAP1D, SULT6B1, COX8A, S100A2, CNOT4, CMTM3, GJD2, NGDN, ERCC8, CISD1, GFAP, GPHA2, CHRNA2, BMF, TMEM54, TMEM225, B4GALT7, PSMB11, MOB2, MTRR, EEF1AKMT1, HLA-DMA, GARIN1B, NKX3-1, ANKRD33, LMNTD1, RCC2, ATP1B3, SLC25A46, ZP3, CDK8, GPR160, SLC9A7, WDR75, CIAO1, TMCO6, H3C2, RBIS, VKORC1, TTYH3, GREM2, TMEM92, ACAA1, LRP12, TRAT1, VPS37C, BLCAP, LRRC3C, HIP1R, DPH3, EIF2AK4, FAM204A, MC1R, TMED4, AOC3, CEACAM21, NEIL2, SLFN13, CCDC9, RPIA, PDHX, CDK11A, ENO3, RHCE, BTG4, CCL7, FAM131A, CPB2, CPNE2, ZFP28, HORMAD2, THNSL2, PTOV1, IFT52, ABHD6, PHB1, CYP27A1, SYTL3, TFAP4, POU3F3, MAP1LC3A, MAGEA4, CTSG, PABPC1L, LGALS12, BUB1B, RTN1, CAVIN4, MB21D2, CASTOR2, EEFSEC, PCID2, HSDL1, SPOUT1, MTERF1, HSPA9, CLDN14, PRRT3, ERP27, DENND1A, FGR, SULT1C3, INTS11, UBE2L6, IRF9, TRPV3, CIPC, ANXA9, ERICH6, DPP7, SDHD, RPS29, CNTNAP4, IRF3, RBM18, PLAC8L1, FBXL15, THRSP, IVL, SWT1, TMEM212, ZCCHC10, ATP6V0D2, DYRK4, EED, SPAG7, SLC29A4, RFX8, SAP18, SAMD1, KIF5A, DAZAP1, LAMB3, PIP5KL1, RSPH3, GSTO1, CD151, ZBED2, MNX1, RELL2, DDX10, PRXL2C, CRYAA, ARL5C, MFAP2, LY6G6C, SEPTIN4, KRTAP3-3, PDCD1LG2, INCENP, ACAD8, CEP43, TBC1D1, CEP162, CFAP52, GPR17, AKAP8L, RPP38, PRSS41, ERI2, RBPMS2, RGS20, TMEM144, SDF4, TEDC1, ATIC, HAPLN3, GABBR1, PRY2, MCOLN1, FBXO3, COMMD5, VPS9D1, SLC3A2, NPHP1, UPP1, NLRP1, SCAND1, KIR2DL1, ASZ1, GTF2E2, STAT6, HS3ST2, INTS5, TRMT13, PRSS12, IFIH1, TMEM143, NDUFAF6, AK8, IFNB1, NEFM, XAGE3, TSN, ENTREP2, ACBD4, AQP5, M6PR, HAT1, TRIM4, TP53AIP1, TRIM26, SFRP5, IL2, IRGC, OR13G1, HINT2, NKAP, TASP1, KIR2DL3, SAMD13, PDGFD, CABP2, ZNF780B, ORMDL3, OR1J1, IFIT2, ABRACL, SMARCAL1, PDE1A, HLA-DQA1, IHH, KCTD8, TDRD12, PSG11, TYR, ANKRD30B, PCBD2, RHBDL3, LRRC71, MTERF2, CLC, METTL2B, SIX1, C9orf72, PACRG, H3C8, CDC16, TCEAL5, TIMM17A, UBXN1, FHAD1, BLVRB, SEBOX, PSMD4, PSAT1, TC2N, ABLIM3, TMOD4, FDX1, LYZL6, CLEC12B, GOLIM4, FABP4, ALKBH3, PROC, BEST1, MARVELD2, LIPJ, DDA1, GBA1, SIGIRR, CAMK4, PCED1A, PKIG, INTS13, ZBTB32, NICOL1, EHBP1L1, C20orf173, TFCP2, PRSS54, LIMK1, ARHGEF1, FSHB, G6PD, DUS3L, SGCD, TXNDC17, DCTN2, NUP42, ZNF845, NIPSNAP2, ZG16, RPRML, AIRIM, ATP8B4, RNF121, SEPTIN1, SNRPA1, SASH3, ZBTB7C, DNAJC9, TFDP1, PHPT1, CNPY4, CADPS2, NME7, PMP2, RAD51AP1, ZBED11, EPHX1, DDX4, IL12RB1, UTS2, UQCRB, CLCN1, CPN1, STEAP1, EIF3J, DCBLD2, APOBR, NCOA5, NUDCD1, GSC, AAAS, DOK2, ACD, PLSCR5, TBX20
